Source: Rummagene, which extracts columns of genes from supplementary tables. Genes are given as human symbols even where the study used another organism, and not in the table's order.

Genes (138): ABCB1 ABCG2 ABTB3 ACSBG1 ADAM28 ADGRF5 ADGRV1 AFF2 AMZ1 ANK1 ANKRD55 ANLN APBB1IP ASPA ATP10A BLNK BMPR1B C3 CABP1 CACNA2D2 CACNG4 CBLN2 CD22 CDK18 CERCAM CHRM2 CHST9 CLDN11 CLDN5 CNDP1 COBLL1 COL9A1 CSF2RA CX3CR1 DCN DOCK2 DOCK8 EBF1 ENPP2 ENTREP1 ERMN FBN2 FERMT1 FGFR3 FLT1 FN1 FOLH1 FYB1 GAD2 GALNT14 GDA GLI3 GREM2 GRIN3A GRIP2 HPSE2 IFITM3 IGSF3 IKZF1 IRAG1 ITGA1 ITGAX ITIH5 KCNIP2 KCNN3 KCNV1 KIT LDB3 LHFPL3 LRRN1 LY86 LYPD6B MAG MAL2 MCHR2 MECOM MEGF11 MINAR1 MLIP MOBP MOG MROH7 MYO3B MYRF MYT1 NGEF NOTCH3 NTN1 OPALIN P2RY12 PAMR1 PDGFRA PIEZO2 PIK3AP1 PIK3R5 PLEKHH2 PLPP4 PODXL PRDM16 RANBP3L RBM47 RELN RFX4 RGMA RGS10 RGS20 RGS5 RNF152 RXFP1 SAMD5 SAMSN1 SLC19A1 SLC22A10 SLC25A18 SLC27A6 SLC2A1 SLC4A4 SLC5A11 SLC6A7 SLC7A5 SLCO1C1 SMOC1 SPHKAP ST18 STK32A STON2 SULF2 SYK SYNE2 SYNPR TBXAS1 TESPA1 TF VCAN VWF WSCD1 ZBBX ZNF98
Column: media-1.xlsx-Table_S4_marker_gene_stats-gene; media-1.xlsx-Table_S4_marker_gene_stats-Symbol

Paper: PMC10888823
